Paper: PMC9642966 (part 3 of 3)
Gene lists read by software from the paper's tables and supplementary files (Rummagene). Names were converted to human gene symbols, whatever the organism studied; row order is not kept.

Column: NIHMS1843695-supplement-5.xlsx-c-Interactome_by_FPKM-Unnamed_5
Caption: (2), and our comprehensive PVN interactome by FPKM expression units (3) are shown in **Table S4**
Genes (64): ACVR2A, ACVR2B, ADCY9, AIMP2, ANXA2, APOC1, APP, ATP1A3, B2M, BMPR1A, CACNG4, CAV1, CD82, CD9, DAG1, DPP4, EFR3A, EPB41L5, EPS8, FGFR3, FLT1, FYN, FZD4, IFITM3, IGF2R, ITGA4, ITGA5, ITGA6, ITGAM, ITGAV, ITGB1, ITGB3, ITGB5, JMJD6, KDR, LGALS3BP, LRP1, MAG, MERTK, MET, MYD88, NCSTN, NRP1, OSMR, P2RY12, PILRA, PLAUR, PLSCR1, PTPRK, SCARA3, SCARB2, SCUBE3, SDC2, SDC4, SDCBP, SEMA4A, SNAPIN, SORT1, STX4, TLR3, TNFRSF11B, TNFRSF1A, VAMP8, VANGL2

Column: NIHMS1843695-supplement-5.xlsx-c-Interactome_by_FPKM-Unnamed_6
Caption: (2), and our comprehensive PVN interactome by FPKM expression units (3) are shown in **Table S4**
Genes (52): ACVR2B, ANXA1, APOE, ATP8B2, BMPR1A, CAVIN2, CD151, CD4, CD44, CD68, CD9, CLNS1A, EGFR, ERLIN2, FZD5, HLA-E, HLA-F, IGF2R, INSR, ITGA4, ITGA5, ITGAV, ITGB1, ITGB2, ITGB5, KDR, LAMP2, LRP1, LRP2, MPP1, MRC2, MUSK, NRP1, OSBPL8, PDGFRA, PLXDC1, PTH1R, RAC1, RAP2A, SDC2, SDC3, SDC4, SLC2A5, SORT1, SPG21, STXBP3, THBD, TNFRSF10B, TNFRSF1B, TYRO3, VAPA, VTI1B

Column: NIHMS1843695-supplement-5.xlsx-c-Interactome_by_FPKM-Unnamed_7
Caption: (2), and our comprehensive PVN interactome by FPKM expression units (3) are shown in **Table S4**
Genes (42): ACTR2, ANXA2, APP, BMPR1B, CD44, CLTA, DAGLB, EFR3A, EGFR, ENG, EPN1, GEM, GPC4, ILK, ITGA5, ITGAM, ITGAV, ITGB1, ITGB2, ITGB3, KDR, LEPR, LGALS9, LRP6, LRP8, MSN, NEO1, PDGFRB, PLAUR, PTPRF, RIPK1, SDC2, SDC4, SFRP1, SIRPA, SLC39A6, STAB1, TFRC, TNFRSF12A, TSPAN5, VASP, VLDLR

Column: NIHMS1843695-supplement-5.xlsx-c-Interactome_by_FPKM-Unnamed_8
Caption: (2), and our comprehensive PVN interactome by FPKM expression units (3) are shown in **Table S4**
Genes (36): AGRN, AP2B1, ATP1A1, B2M, BMPR2, CD14, CLTB, DPP4, EGFR, ERBB4, ERLIN2, GRIPAP1, IGF1R, IGF2R, ILK, ITGA3, ITGAM, ITGB1, ITGB3, KCNIP1, LRP1, LRP6, MAPT, NPNT, OLR1, PLAUR, PLXNA2, PTPRK, SDC2, SLC3A2, SNAPIN, TGFBI, THY1, TNFRSF1A, VCL, VLDLR

Column: NIHMS1843695-supplement-5.xlsx-c-Interactome_by_FPKM-Unnamed_9
Caption: (2), and our comprehensive PVN interactome by FPKM expression units (3) are shown in **Table S4**
Genes (31): ARF6, BMPR2, CLSTN3, CLTC, ESYT2, F2R, GPC1, IFITM3, IGSF8, ITGA3, ITGA4, ITGB1, ITGB2, ITGB5, LGR4, LRP1, LRP10, LRRC4, MCAM, NEFM, PDGFRB, PGRMC1, PPIL1, PTPRZ1, SLC5A3, SNAP25, TBC1D8, TGFBR1, TLN1, TNFRSF1B, ZYX

Column: NIHMS1843695-supplement-5.xlsx-c-Interactome_by_FPKM-Unnamed_10
Caption: (2), and our comprehensive PVN interactome by FPKM expression units (3) are shown in **Table S4**
Genes (26): BST1, DAB2, ENG, EZR, HLA-DPA1, ICAM1, IFIT5, ITGA4, ITGA5, ITGB3, ITGB8, LRP1, LRP12, LRP2, MARCKS, PRNP, PSEN1, PSMG1, PTPRK, RASA3, SDC4, SNAP23, SNAPIN, TGFBR2, TLR4, TNIK

Column: NIHMS1843695-supplement-4.xlsx-a-GVC_angiocrine_DEA-Symbol
Caption: BVCs and BGPCs. Differential expression of angiocrines in GVCs versus BVCs are shown in **Table S3A**
Genes (113): ABI3BP, ACAN, ADAMDEC1, ADAMTS12, ADAMTS18, ADAMTS5, ADAMTS8, ADAMTSL2, ADAMTSL5, AMBP, ANGPT2, ANOS1, BICRA, C1QTNF4, CALCB, CCDC9, CCL18, CCL19, CCL28, CHI3L2, COL11A1, COL1A1, COL22A1, COL3A1, COL4A1, COL4A3, COL4A4, COL6A3, CPA6, CPXM1, CSF3, CXCL10, CXCL12, CXCL5, CYRIB, CYTL1, DCDC2, DMP1, ECRG4, EFEMP1, ESM1, F11, FLT3LG, FRAS1, FREM1, HAPLN1, HECW2, IBSP, IFNB1, IFNE, IFT25, IFT27, IGFL3, IL17D, IL19, IL1RN, IMPG2, ITIH2, KRCC1, LAMB1, LAMB3, LAMC2, LGALS4, LOX, LTB, MBL2, MEPE, MFAP5, MMP12, MMP13, MMP19, MMP2, MMP8, MMP9, MRPL2, MSLN, MUC6, NPFF, NPTX2, NTN4, OMD, PCSK2, PF4, PI15, PLAT, PLAU, PLTP, PTX3, PXDN, RBP4, RNASE10, SCG5, SEMA3C, SMDT1, SMOC1, SMPDL3A, SPINT1, SPP1, SST, TCHH, TCTN1, TG, TMEM255A, TNC, TNFAIP6, TNFSF14, TRH, TSPEAR, USH2A, VCAN, VIT, WIF1, ZFP30

Column: NIHMS1843695-supplement-4.xlsx-b-GTC_PM_factor_DEA-Symbol
Caption: BVCs and BGPCs. Differential expression of angiocrines in GVCs versus BVCs are shown in **Table S3A**
Genes (327): ABCA12, ABCA5, ABCA7, ABCB4, ABCC10, ABCC3, ABCC6, ACTR3, ACVR1, ACVRL1, ADAM20, ADAM9, ADGRF3, ADGRG2, ADGRL4, ADRB2, AGTR1, AIMP2, ALK, AMN1, AMOT, ANO6, ANTXR2, ANXA2, APCDD1, AQP1, AQP9, ASGR1, ASIC3, ATP1A4, ATP8B2, AVPR1A, BOC, BTN3A2, CACNA1H, CACNA1I, CACNG3, CAMK2N1, CATSPER2, CCR5, CD109, CD151, CD19, CD1D, CD2, CD209, CD274, CD300A, CD3E, CD48, CD5, CD55, CD58, CD6, CD79A, CD80, CD8A, CDCP1, CDH1, CDH18, CDH5, CELSR1, CHRM1, CHRM4, CHRNA2, CHRNB2, CLDN10, CLDN15, CLDN18, CLEC4E, CLEC5A, CLMP, CLTA, CLTRN, CNGA3, CNGB3, CNTN3, CPLX1, CPNE6, CRTAM, CXCR4, CXCR5, CYSLTR1, DDN, DIRAS3, DLG4, DLGAP2, DMTN, DPEP2, DRP2, EDA2R, EGFR, ENG, ENPEP, ENPP1, EPB41L1, EPHA2, EPHA4, EPHB3, ERLIN1, ERVW-1, ESAM, F11R, FBLIM1, FFAR4, FGFR1, FLT4, FOLR2, FPR3, FRRS1, FRS2, FRS3, FXYD7, FZD2, FZD3, GABBR1, GABRA1, GABRA2, GABRD, GNAT3, GNB1, GNB4, GNG2, GPC4, GPR137B, GPR173, GPR19, GPR21, GPR26, GPR65, GRIN2C, GRIPAP1, GRK5, GRK6, GRM1, GRM8, GRPR, GUCY2D, GYPE, HAS3, HAVCR1, HCN1, HCN3, HFE, HLA-DOB, HRH2, HRH3, HTR2A, IFNAR2, IFNLR1, IGSF6, IL20RA, IL20RB, IL2RB, IL31RA, ITGA10, ITGA5, ITGAL, ITGAX, JPH3, KCNC2, KCNC4, KCNG4, KCNH3, KCNJ13, KCNK9, KCNMA1, KCNMB1, KCNMB3, KCNN1, KCNQ1, KCNQ5, KCNV1, KCTD16, KLHL20, KLRD1, LAIR1, LILRB3, LRP12, LRP5, LRP8, LRRC32, LY75, LYAR, LYNX1, LYPD3, MAGT1, MAL2, MCHR2, MGLL, MMP24, MOK, MPC2, MPL, MPP7, NCR2, NCR3LG1, NDRG4, NGFR, NHERF1, NKG7, NPNT, NPY2R, NRP2, NRSN1, NTRK1, NTSR2, NUDT2, OCA2, OPRL1, OR1L8, OR56B1, OR6B2, ORAI1, P2RX2, PALLD, PAM, PANX1, PANX2, PAQR8, PCDH11X, PCDH12, PCDHA2, PCDHAC2, PCDHB12, PCDHB14, PCDHGA12, PDCD1LG2, PDXP, PEAR1, PECAM1, PIP5K1C, PLET1, PLVAP, POF1B, POPDC1, PPFIA2, PPFIA4, PPIL1, PRRG3, PRRG4, PTPN5, PTPRR, RAB8A, RAB9B, RAP2A, RELL1, RET, RGMB, RGR, RIMBP2, RIMS1, RIMS3, RNF43, RRH, RTKN2, RTL8C, RTN4R, RTP4, SCLT1, SCN1B, SCN2B, SCN7A, SELL, SEMA4B, SEMA4F, SGCG, SGSM3, SH3GL2, SIGLEC1, SIGLEC7, SLC16A3, SLC16A4, SLC16A6, SLC19A3, SLC22A4, SLC29A1, SLC2A8, SLC30A1, SLC30A5, SLC39A12, SLC39A14, SLC41A1, SLC4A8, SLC4A9, SLC5A7, SLC6A13, SLC7A5, SLC7A7, SLCO2A1, SNED1, SNTA1, SPPL2A, SSTR3, STAB1, STEAP4, STIM1, STT3A, STX1B, STX3, SVIL, SYNGR3, SYNPR, SYT13, TAPT1, TAS2R13, TAS2R50, TBC1D10A, TBC1D8, TCAF2, TGFBR1, TGM1, TLR2, TLR3, TMEM102, TMEM45A, TMEM67, TNFRSF19, TNFRSF1A, TNS3, TPO, TRAT1, TRPC4, TRPV2, USP6NL, VASP, ZAP70

Column: NIHMS1843695-supplement-2.xlsx-a-GTC_DEA-Gene
Caption: 1,471 transcripts that were significantly enriched and 1,092 that were significantly depleted in GTCs (**Table S1A**)
Genes (2102): AAAS, AANAT, ABCA12, ABCA5, ABCA7, ABCB4, ABCC10, ABCC3, ABCC6, ABHD1, ABHD15, ABLIM3, ACAD11, ACAT1, ACBD7, ACER2, ACP2, ACP6, ACSBG1, ACSBG2, ACSM5, ACTR3, ACVR1, ACVRL1, ADAM20, ADAM9, ADAMTS17, ADAMTS3, ADAMTS9, ADAMTSL2, ADAMTSL3, ADARB1, ADAT2, ADCY10, ADD3, ADGRF3, ADGRG2, ADGRL4, ADH6, ADNP2, ADRB2, AFG1L, AGK, AGTR1, AIMP2, AJUBA, AKAP8L, AKR1C1, AKR1E2, ALDH1A1, ALDH2, ALDH4A1, ALDH6A1, ALDH8A1, ALDOC, ALG11, ALK, ALKBH4, ALKBH5, ALKBH7, AMIGO3, AMMECR1, AMN1, AMOT, ANAPC16, ANGPTL3, ANGPTL7, ANKMY1, ANKRD16, ANKRD36B, ANKRD37, ANKRD40, ANKZF1, ANO6, ANP32E, ANTXR2, ANXA2, ANXA3, AP4B1, AP4S1, APC, APCDD1, APEX2, APOBEC2, APOBEC3C, APOL4, AQP1, AQP9, ARFIP1, ARFIP2, ARG1, ARHGAP12, ARHGAP15, ARHGAP18, ARHGAP26, ARHGAP39, ARHGAP45, ARHGAP5, ARHGDIG, ARHGEF28, ARL4D, ARMC5, ARSB, ARSG, ARSJ, ART4, ARV1, ASB8, ASGR1, ASH2L, ASIC3, ASPM, ASPN, ASXL1, ATAD3B, ATAD5, ATF5, ATF7IP2, ATG4A, ATP13A1, ATP1A4, ATP2A3, ATP5F1C, ATP5MC1, ATP5MC2, ATP5MGL, ATP5MK, ATP5PF, ATP6AP2, ATP6V0A2, ATP6V0A4, ATP6V1C2, ATP7B, ATP8B2, ATPAF1, ATRNL1, ATXN7L2, ATXN7L3, AURKA, AVPR1A, AXIN2, B3GALT4, B3GAT1, B4GALT2, BAIAP2L2, BANP, BBLN, BBS12, BBS5, BCDIN3D, BCL2, BCL2L15, BCL2L2, BCL6B, BEND7, BET1L, BFAR, BID, BIRC5, BKGD, BLK, BLOC1S3, BLTP3A, BMF, BMP6, BMPER, BNIP3, BOC, BOLA3, BORCS5, BPGM, BRD7, BRF1, BRF2, BRINP1, BRMS1, BRSK1, BTN3A2, BUB1B, BZW2, C10orf143, C10orf88, C11orf65, C11orf87, C15orf61, C15orf62, C16orf89, C17orf100, C17orf78, C18orf21, C19orf18, C1QL2, C1QTNF1, C1QTNF7, C1R, C1orf115, C1orf21, C1orf226, C1orf54, C1orf74, C2, C20orf96, C22orf15, C22orf23, C22orf39, C2CD4D, C2orf66, C2orf81, C3orf80, C8orf44-SGK3, C8orf58, C9orf152, CA3, CACNA1H, CACNA1I, CACNG3, CALM1, CAMK1, CAMK2A, CAMK2B, CAMK2G, CAMK2N1, CAMK2N2, CAMKV, CAMSAP1, CAMTA2, CARD6, CASP10, CASP3, CASP8, CASS4, CATSPER2, CBLL1, CBLN2, CC2D2B, CCAR2, CCBE1, CCDC112, CCDC126, CCDC14, CCDC17, CCDC175, CCDC181, CCDC38, CCDC39, CCDC47, CCDC51, CCDC59, CCDC80, CCN1, CCNA1, CCNB1IP1, CCND1, CCNDBP1, CCNI, CCNK, CCNL2, CCR5, CCSER1, CD109, CD151, CD19, CD1D, CD2, CD209, CD274, CD2AP, CD300A, CD3E, CD48, CD5, CD55, CD58, CD6, CD79A, CD80, CD8A, CDAN1, CDC20, CDC40, CDC50B, CDC5L, CDC6, CDC7, CDCA2, CDCA3, CDCA7, CDCA7L, CDCA8, CDCP1, CDH1, CDH18, CDH5, CDIN1, CDK1, CDK5RAP1, CDKL3, CDKN3, CDPF1, CDS1, CEACAM19, CEBPZ, CELSR1, CENPA, CENPE, CENPF, CENPK, CENPL, CENPM, CENPS-CORT, CENPT, CENPU, CENPV, CEP135, CEP170B, CEP20, CEP57L1, CFAP141, CFAP300, CFAP68, CFAP69, CFAP74, CFD, CGAS, CHAMP1, CHCHD10, CHCHD6, CHDH, CHEK1, CHEK2, CHI3L1, CHLSN, CHMP7, CHPF2, CHRM1, CHRM4, CHRNA2, CHRNB2, CHST1, CHST10, CHST2, CIART, CIMIP6, CKAP2, CKAP2L, CKMT1A, CKS1B, CKS2, CLDN10, CLDN15, CLDN18, CLEC4E, CLEC5A, CLK2, CLK4, CLMP, CLTA, CLTRN, CLUH, CLUL1, CMTM1, CMTM3, CNFN, CNGA3, CNGB3, CNOT11, CNOT9, CNTN3, CNTNAP3B, CNTROB, COCH, COG7, COG8, COL10A1, COL1A1, COL21A1, COL22A1, COL24A1, COL27A1, COL9A1, COLGALT1, COMMD6, COPB1, COQ10B, COQ2, CORO7, COX10, COX6C, COX7A1, COX7C, COXFA4, CPA4, CPAP, CPEB3, CPLX1, CPLX2, CPNE1, CPNE6, CPO, CPSF2, CPSF7, CPXM1, CRABP1, CRB2, CREB3L1, CRELD1, CRHBP, CRISPLD2, CRTAM, CRTC1, CRYGS, CRYM, CRYZ, CS, CST7, CTBP2, CTDSPL, CTHRC1, CTNS, CTPS1, CTPS2, CTSF, CTSZ, CTTNBP2NL, CTXN1, CTXND1, CUL1, CUL9, CUX1, CWC25, CXCL1, CXCL12, CXCL14, CXCL9, CXCR4, CXCR5, CYB5R5, CYP1B1, CYP27C1, CYP2A6, CYP2E1, CYP2R1, CYP46A1, CYP4X1, CYP8B1, CYS1, CYSLTR1, CYYR1, DACT3, DAP, DARS2, DBT, DCAF1, DCAF12L2, DCAF13, DCAF5, DCBLD1, DCDC2B, DCP2, DCPS, DCT, DCUN1D2, DDAH1, DDIAS, DDN, DDX23, DDX46, DDX47, DDX50, DEAF1, DELE1, DENND10, DEPDC1, DEPDC5, DERL2, DESI2, DFFB, DGKQ, DHCR7, DHRS7, DHX30, DHX37, DHX8, DIO2, DIRAS3, DLEC1, DLG4, DLGAP2, DLGAP5, DLK2, DMAC2, DMRTA1, DMRTA2, DMTN, DNA2, DNAAF10, DNAAF11, DNAAF19, DNAH1, DNAH10, DNAH5, DNAH9, DNAJB11, DNAJB4, DNAJB6, DNAJB7, DNAJC10, DNAJC28, DNAL1, DNASE1L1, DND1, DNMT1, DNMT3B, DNTTIP2, DOK3, DOK6, DOK7, DOT1L, DPEP2, DPH6, DPP10, DPPA5, DPY30, DROSHA, DRP2, DSN1, DTD1, DTL, DTX1, DTX3L, DUSP8, DYNLL2, DYNLT4, DYRK2, DYRK3, E2F5, E2F6, E2F7, E2F8, EBLN2, EDA2R, EDN3, EEF1AKMT1, EEF1AKMT3, EEF2KMT, EEFSEC, EEIG2, EGFR, EHMT2, EI24, EID3, EIF2B4, EIF2D, EIF4B, EIF6, ELAC2, ELN, ELOA2, EMC8, EMCN, EME1, EMILIN1, EML6, EMX1, ENDOG, ENG, ENHO, ENPEP, ENPP1, EOLA1, EPB41L1, EPCIP, EPHA2, EPHA4, EPHB3, EPM2A, ERC2, ERCC5, ERCC6L, ERG, ERI1, ERLIN1, ERRFI1, ERVW-1, ESAM, ESCO2, ESR2, ESRP1, ESS2, ETFA, ETV6, EVA1C, EVC, EVC2, EXO1, EXO5, EXOSC2, EXOSC8, EXTL1, EYA4, EYS, F11R, FAAP100, FAAP20, FAHD1, FAM110A, FAM110B, FAM111B, FAM114A1, FAM163B, FAM167A, FAM185A, FAM186A, FAM193A, FAM194C, FAM20A, FAM20C, FAM227B, FAM50B, FAM76A, FANCD2, FANCG, FANCM, FAP, FARS2, FASTKD3, FBLIM1, FBXL12, FBXL16, FBXL18, FBXL19, FBXO22, FBXO4, FBXO41, FBXO43, FBXO5, FCGR3A, FFAR4, FGD3, FGD5, FGF13, FGFR1, FGL1, FGR, FHAD1, FHDC1, FHIP2A, FIBP, FITM2, FKBP10, FKBP14, FKBP1B, FKBP3, FKBP7, FLT4, FMO4, FNDC8, FNTB, FOLR2, FOXD1, FOXM1, FOXP2, FOXP4, FPGS, FPR3, FRAS1, FRAT1, FREM1, FRMD6, FRMPD1, FRMPD4, FRRS1, FRS2, FRS3, FRZB, FSCB, FTSJ3, FUBP1, FUCA1, FUNDC1, FXYD7, FZD2, FZD3, GAB3, GABBR1, GABRA1, GABRA2, GABRD, GAD1, GALNT8, GALNT9, GAMT, GANAB, GARIN5A, GAS2L3, GATA2, GATA3, GATAD1, GATB, GBP1, GBP2, GBP4, GCC1, GCH1, GCNT1, GCNT2, GCNT7, GCSH, GDA, GDF9, GDNF, GEMIN4, GGA3, GGTA1, GHDC, GHRL, GIMAP1, GIMAP6, GIMAP7, GINS2, GINS3, GIPC3, GLB1L2, GLRX, GLS2, GLYCTK, GMFB, GMIP, GMNN, GMPR, GNAT3, GNB1, GNB4, GNG2, GNL3, GNRH1, GNS, GOLGA6L9, GOLGA8R, GORAB, GPAM, GPATCH3, GPATCH4, GPC4, GPHRA, GPN1, GPN3, GPR137B, GPR173, GPR19, GPR21, GPR26, GPR65, GPT, GPX8, GRAMD1A, GRAMD1B, GRAP2, GRIN2C, GRIPAP1, GRK2, GRK5, GRK6, GRM1, GRM8, GRN, GRPR, GSAP, GSG1, GSPT2, GSTM5, GSTO2, GTF2E2, GTF2H1, GTF3C3, GTPBP8, GUCY2D, GXYLT1, GYPE, GZMH, H1-3, H2AC16, H2AC17, H2BC12, H2BC9, H3C2, HACD2, HAS3, HAUS3, HAUS8, HAVCR1, HBEGF, HCN1, HCN3, HDAC11, HDAC5, HDDC2, HELQ, HEMK1, HERC5, HEY1, HFE, HGFAC, HHAT, HIGD1A, HJURP, HLA-DOB, HMCN1, HMGN4, HMGN5, HNRNPH1, HOXC4, HPCAL4, HPR, HRH2, HRH3, HROB, HS3ST3B1, HS6ST3, HSD17B13, HSD17B6, HSDL1, HSPA14, HSPG2, HTR2A, HTRA4, HYLS1, ICA1, ICE1, IDH1, IDH3A, IDS, IFI30, IFI44L, IFI6, IFNAR2, IFNG, IFNLR1, IGDCC3, IGF1, IGFBP5, IGIP, IGSF6, IHO1, IKZF3, IL12A, IL20RA, IL20RB, IL2RB, IL31RA, IL32, IL7, INA, ING1, INHBB, INO80C, INO80D, INPP5K, INPPL1, INSYN2A, INSYN2B, INTS3, INTS5, INTS7, IPCEF1, IPO11, IQCJ, IQSEC3, IQUB, IRAG1, IRF4, ITGA10, ITGA5, ITGAL, ITGAX, ITM2C, ITPR3, ITPRID1, IWS1, JADE1, JADE3, JAKMIP1, JMJD8, JPH3, KANK3, KANTR, KAT5, KATNA1, KBTBD11, KCNC2, KCNC4, KCNG4, KCNH3, KCNIP3, KCNJ13, KCNK9, KCNMA1, KCNMB1, KCNMB3, KCNN1, KCNQ1, KCNQ5, KCNRG, KCNV1, KCTD16, KDM1A, KDM8, KHDC4, KHNYN, KIAA0040, KIAA1210, KIAA1217, KIF14, KIF20A, KIF23, KIF27, KIF2C, KIF5A, KIF5C, KIF9, KIFC2, KLC2, KLF15, KLF16, KLF7, KLF9, KLHDC8A, KLHL10, KLHL11, KLHL13, KLHL20, KLHL28, KLHL41, KLRC4-KLRK1, KLRD1, KMO, KNL1, KPNA1, KRABD5, KRT222, KSR1, KSR2, LACTB, LAIR1, LAMA1, LAMB1, LAMB2, LAMB4, LAMC1, LAP3, LASP1, LAX1, LBHD1, LCOR, LDB2, LDHC, LEO1, LGMN, LHFPL2, LHFPL6, LHX4, LHX6, LIAT1, LILRB3, LIMA1, LIMS2, LIPG, LIPT1, LLPH, LMOD3, LOX, LPIN3, LRFN5, LRP12, LRP5, LRP8, LRRC10B, LRRC17, LRRC19, LRRC25, LRRC32, LRRC37A2, LRRC3B, LRRC41, LRRC46, LRRC47, LRRC55, LRRC57, LRRC66, LRRC70, LRRC9, LRRD1, LRRIQ3, LRRN3, LSM1, LSM4, LSMEM1, LSR, LTBP2, LTF, LURAP1, LY6G5B, LY75, LYAR, LYG1, LYG2, LYNX1, LYPD3, LYRM9, MACF1, MACROD2, MAD2L1, MAD2L1BP, MAF1, MAGEE2, MAGOHB, MAGT1, MAL2, MALT1, MAMDC2, MAML3, MAN1C1, MAN2B1, MAP10, MAP2K3, MAP3K14, MAP4K1, MAP7D2, MAPK11, MAPK8IP2, MATK, MATN2, MATN3, MBD2, MBD3, MBOAT1, MBTPS1, MCEE, MCF2L2, MCHR2, MCM2, MCM9, MCTS2, MED18, MEF2A, MEGF6, MEIOC, MELK, MEOX2, MEST, METTL1, METTL18, METTL21A, METTL2B, METTL5, METTL8, MEX3A, MFN1, MGAT5B, MGLL, MGME1, MGMT, MGST1, MGST3, MICOS13, MIDEAS, MINDY3, MINPP1, MIS18A, MISFA, MKRN3, MKX, MLIP, MLKL, MLX, MMD2, MMP14, MMP16, MMP2, MMP24, MMP28, MNDA, MOK, MORN4, MOSPD1, MPC2, MPL, MPP7, MPPED1, MRNIP, MRO, MRPL1, MRPL18, MRPL19, MRPL22, MRPL33, MRPL41, MRPL45, MRPL54, MRPL9, MRPS18A, MRPS18C, MS4A14, MSANTD1, MSL3, MSRB2, MSTN, MTBP, MTF2, MTHFSD, MTLN, MTMR11, MTMR6, MTMR8, MTNAP1, MTURN, MTX2, MUCL3, MUL1, MUTYH, MVK, MX1, MYC, MYCT1, MYO18A, MYO19, MYO1C, MYO1H, MYOZ3, NAA38, NAAA, NANS, NAP1L4, NAPB, NAPEPLD, NBN, NBPF15, NBPF8, NCAPG, NCR2, NCR3LG1, NCS1, NDC80, NDN, NDRG2, NDRG4, NDUFA5, NDUFA6, NDUFB1, NDUFB9, NECAB2, NECAB3, NEDD1, NEMP1, NES, NEURL1, NEUROD6, NFATC1, NFE2L3, NFRKB, NGB, NGFR, NGRN, NHERF1, NHLRC3, NIM1K, NIPSNAP3B, NKG7, NKIRAS2, NKX2-4, NLRP9, NME4, NMT1, NNMT, NOC3L, NOL11, NOL6, NOMO2, NOP56, NOS1, NOX1, NOXRED1, NPAP1, NPHP4, NPIPB3, NPIPB6, NPM2, NPNT, NPY, NPY2R, NR1H2, NRDC, NRG3, NRGN, NRIP2, NRP2, NRROS, NRSN1, NTRK1, NTSR2, NUDCD1, NUDT19, NUDT2, NUF2, NUP107, NUP153, NUP205, NUP43, NUP62, NUP93, NWD2, OAF, OAT, OAZ3, OCA2, OGFRL1, OGN, OLFM1, OLFML3, OMD, ONECUT2, OPA3, OPRL1, OR1L8, OR56B1, OR6B2, ORAI1, ORC2, ORC3, ORMDL3, OSBPL5, OSGEP, OTUD7A, OTX1, OXSR1, P2RX2, P3H1, P3H4, P4HA2, PABPC4L, PABPN1L, PACSIN1, PACSIN2, PAH, PAK6, PALLD, PALMD, PAM, PANX1, PANX2, PAPPA2, PAQR8, PARG, PARP12, PARP16, PAX5, PBRM1, PBX2, PBX3, PBX4, PCARE, PCBP4, PCDH11X, PCDH12, PCDHA2, PCDHAC2, PCDHB10, PCDHB12, PCDHB14, PCDHGA12, PCDHGA8, PCDHGB3, PCDHGB4, PCDHGC4, PCDHGC5, PCGF1, PCGF5, PCGF6, PCLO, PCNT, PCOLCE2, PCP4L1, PCSK1, PCSK1N, PDCD1LG2, PDE6D, PDIA5, PDK1, PDSS1, PDXP, PDZD4, PDZK1IP1, PEAK3, PEAR1, PECAM1, PELI1, PEX12, PFAS, PFKFB1, PFKM, PFN2, PGAM1, PGCKA1, PGM2, PGM5, PGP, PHACTR1, PHACTR3, PHAF1, PHETA2, PHF20L1, PHTF1, PHYHIP, PICK1, PIGC, PIGP, PIGQ, PIGV, PIGW, PIGZ, PIM2, PINK1, PINLYP, PIP4P1, PIP5K1C, PITPNM1, PITPNM2, PITPNM3, PJVK, PKN3, PLA2G15, PLAAT5, PLAC8L1, PLAC9, PLAU, PLB1, PLCE1, PLCL2, PLCXD3, PLEKHA4, PLEKHA5, PLEKHM2, PLEKHM3, PLET1, PLK1, PLPP5, PLPP6, PLVAP, PMFBP1, PMS2, PNO1, PNPLA3, PNPLA6, PNPLA7, PNPO, POF1B, POGLUT3, POLE, POLL, POLR1A, POLR1E, POLR2I, POLR2K, POLR2L, POLR2M, POLR3G, POMGNT2, POMT1, POPDC1, POPDC2, POPDC3, PORCN, POSTN, PP2D1, PPFIA2, PPFIA4, PPIB, PPIH, PPIL1, PPIP5K2, PPOX, PPP1R16A, PPP1R1A, PPP1R3B, PPP1R3C, PPP1R9B, PPP2R5A, PPP4R4, PRC1, PRDM10, PRDX3, PRELID3B, PRF1, PRH1, PRICKLE1, PRIM1, PRKCE, PRKD1, PRKD3, PRKDC, PRKN, PROB1, PRPF18, PRPF39, PRRG3, PRRG4, PRRT1, PRRT4, PRSS12, PRSS3, PRSS48, PRUNE1, PRXL2C, PSD, PSEN2, PSG4, PSMC3IP, PSMC4, PSMD5, PSTK, PTCD2, PTCD3, PTGES2, PTPN20, PTPN5, PTPRR, PTRH2, PTTG1, PTX3, PUF60, PUM3, PURA, PUS1, PVALB, PWP1, PXDN, PYCR2, PYGL, PYGM, QNG1, QSOX1, QTRT2, R3HDM1, RAB11FIP4, RAB20, RAB39A, RAB3GAP1, RAB43, RAB4A, RAB6B, RAB8A, RAB9B, RABEP2, RABL3, RAC2, RAD51B, RAD51C, RAD51D, RAD54L, RAD54L2, RAD9B, RADX, RAI1, RALGPS2, RALYL, RAN, RANBP17, RAP2A, RAPGEF4, RASAL1, RASGEF1A, RASL12, RB1CC1, RBBP7, RBFOX3, RBL1, RBM3, RBM43, RBM44, RBP4, RBX1, RECQL, RELL1, RET, RETSAT, RFC2, RFESD, RFWD3, RFX2, RFX7, RGL4, RGMB, RGPD3, RGR, RIBC1, RIC8B, RIDA, RIMBP2, RIMS1, RIMS3, RINT1, RNASE2, RNASE4, RNASEH1, RNF103-CHMP3, RNF113A, RNF123, RNF144B, RNF145, RNF148, RNF149, RNF25, RNF43, RPF1, RPN2, RPP25, RPS12, RPS29, RPS6KB2, RPS6KL1, RPUSD2, RPUSD4, RRH, RRM1, RRM2, RRP12, RRP15, RRP36, RSAD2, RSL24D1, RSPH4A, RSPH9, RSPO3, RTKN2, RTL8B, RTL8C, RTN1, RTN4R, RTP4, RUNX3, RUVBL1, RXRG, S100A14, S100A7, S100P, SAAL1, SAFB, SALL1, SAMD3, SAMD9L, SANBR, SAR1A, SARNP, SAXO2, SCAF4, SCG2, SCLT1, SCML2, SCN1B, SCN2B, SCN7A, SCRT1, SCYL3, SDAD1, SDR39U1, SEC16B, SEC23IP, SEC24C, SEC61A1, SEC63, SEH1L, SELL, SEMA3D, SEMA4B, SEMA4F, SENP2, SEPTIN4, SERF2, SERINC4, SERPINA3, SERPINE3, SERPINH1, SETD9, SEZ6, SF3A3, SFI1, SFMBT1, SFT2D1, SFXN4, SFXN5, SGCG, SGO2, SGSM3, SH2B2, SH2D1A, SH2D2A, SH3GL2, SH3PXD2B, SHANK1, SHC2, SHCBP1, SHFL, SHISAL1, SHPK, SHQ1, SIAE, SIAH1, SIDT1, SIGLEC1, SIGLEC7, SIMC1, SIN3A, SIX1, SIX4, SKP2, SLC10A5, SLC16A13, SLC16A3, SLC16A4, SLC16A6, SLC19A3, SLC22A25, SLC22A4, SLC25A16, SLC25A22, SLC25A24, SLC26A6, SLC27A5, SLC29A1, SLC2A8, SLC30A1, SLC30A4, SLC30A5, SLC33A2, SLC35B1, SLC35F6, SLC39A12, SLC39A14, SLC41A1, SLC45A4, SLC4A8, SLC4A9, SLC5A7, SLC66A1, SLC6A13, SLC7A5, SLC7A6OS, SLC7A7, SLCO2A1, SLFN12L, SLFN13, SLITRK4, SMAP2, SMARCA4, SMARCD1, SMIM43, SMLR1, SMN1, SMTN, SNAI3, SNCG, SNED1, SNRNP27, SNRNP48, SNRPA1, SNRPB, SNTA1, SNX11, SNX19, SNX25, SOCS6, SOHLH1, SORD, SOWAHA, SOX7, SP1, SP140L, SPACA4, SPACA6, SPANXC, SPATA22, SPATA31G1, SPATA31H1, SPATA7, SPATA9, SPEM1, SPICE1, SPIN3, SPINK7, SPMIP3, SPMIP6, SPNS1, SPNS3, SPPL2A, SPPL2B, SPPL3, SPR, SPTLC3, SRD5A3, SRGAP2B, SRPK1, SRPRB, SRPX2, SSBP3, SSNA1, SSTR3, ST6GALNAC6, ST8SIA3, ST8SIA5, STAB1, STARD3, STARD4, STAT4, STEAP3, STEAP4, STIM1, STN1, STRA8, STT3A, STUM, STX1B, STX3, STXBP5L, STYXL1, SUDS3, SULF1, SULT4A1, SURF6, SUSD2, SUV39H1, SVIL, SYNC, SYNE3, SYNGR3, SYNPO, SYNPR, SYT1, SYT10, SYT13, TACC3, TADA2A, TADA2B, TAF1, TAF12, TAF1A, TAF1D, TAF6L, TAF9B, TAFA2, TANK, TAP2, TAPT1, TARS1, TAS2R13, TAS2R50, TBC1D10A, TBC1D23, TBC1D31, TBC1D4, TBC1D7, TBC1D8, TBK1, TBL3, TBX21, TC2N, TCAF2, TCERG1, TCERG1L, TCF3, TCIM, TCTN2, TDRD3, TEAD2, TEC, TECTA, TEF, TENT5A, TENT5C, TEP1, TEPSIN, TET3, TEX38, TFB1M, TGFBR1, TGM1, THAP3, THG1L, THNSL2, THOP1, THSD1, THSD4, TIA1, TIAM2, TIGD2, TIGD6, TIGD7, TIMELESS, TIMM22, TIMM23B, TIMP1, TIRAP, TK1, TKTL1, TLCD4-RWDD3, TLCD5, TLE5, TLK2, TLR2, TLR3, TM2D2, TM2D3, TM4SF18, TM7SF2, TMA7, TMBIM4, TMC8, TMCO4, TMCO6, TMED7-TICAM2, TMEM102, TMEM108, TMEM130, TMEM132D, TMEM14B, TMEM151B, TMEM161B, TMEM168, TMEM179, TMEM182, TMEM184B, TMEM185A, TMEM242, TMEM258, TMEM266, TMEM35B, TMEM41A, TMEM42, TMEM45A, TMEM51, TMEM67, TMEM74B, TMEM86B, TMEM8B, TMLHE, TMOD2, TMT1A, TMT1B, TMX3, TNC, TNFRSF19, TNFRSF1A, TNFSF10, TNFSF12, TNFSF13B, TNNI3K, TNS3, TOMM7, TOP1MT, TOP2A, TP53, TP53BP2, TP53I13, TPGS1, TPH1, TPK1, TPO, TPRG1L, TPX2, TRAPPC12, TRAPPC2B, TRAPPC8, TRAT1, TRDMT1, TRDN, TRIAP1, TRIB3, TRIL, TRIM4, TRIM50, TRIM52, TRMT6, TRPC4, TRPV2, TSC22D3, TSC22D4, TSEN54, TSLIG1, TSNAX, TSPAN18, TSPOAP1, TSR3, TSSK4, TTC21B, TTC31, TTC38, TTC9B, TTF1, TTI2, TUBA8, TUBB, TUBG1, TUBGCP5, TUNAR, TUSC2, TVP23C, TWSG1, TXLNB, TXN2, TXNRD2, TXNRD3, TYMS, TYW1B, TYW2, UBA2, UBE2C, UBE2T, UBL4A, UBR4, UFD1, UGCG, UMPS, UNC13C, UNKL, UPP2, UQCC4, UROS, USF3, USO1, USP15, USP19, USP21, USP50, USP6, USP6NL, UTP23, UTP25, UTP6, VAMP1, VASP, VAX2, VCX3B, VEGFC, VGLL3, VILL, VPS26C, VWA3B, VWA5A, VWA5B2, VWC2, VWCE, WASF3, WASHC3, WDCP, WDFY4, WDR12, WDR53, WDR55, WDR88, WDR89, WEE1, WEE2, WFDC1, WFDC2, WHR1, WIZ, WLS, WNT10B, WNT16, WNT3, WNT4, WNT7B, WRAP73, WRN, WSB2, WSCD1, WSCD2, XCL1, XCL2, XPNPEP1, XPO5, XRCC2, XRCC3, XRN2, YARS1, YARS2, YEATS2, YTHDC2, ZAP70, ZBED8L, ZBTB2, ZBTB25, ZBTB3, ZBTB35, ZBTB9, ZC3H12D, ZC3H3, ZCCHC10, ZCCHC4, ZCCHC8, ZCCHC9, ZDHHC2, ZDHHC23, ZFP14, ZFP30, ZFP37, ZFP69, ZFYVE19, ZFYVE21, ZIC4, ZKSCAN7, ZMAT5, ZMYM1, ZNF101, ZNF112, ZNF135, ZNF136, ZNF142, ZNF154, ZNF169, ZNF18, ZNF202, ZNF213, ZNF215, ZNF229, ZNF230, ZNF232, ZNF234, ZNF235, ZNF248, ZNF251, ZNF266, ZNF274, ZNF284, ZNF285, ZNF296, ZNF311, ZNF322, ZNF34, ZNF367, ZNF419, ZNF420, ZNF441, ZNF442, ZNF443, ZNF446, ZNF461, ZNF468, ZNF492, ZNF525, ZNF530, ZNF540, ZNF549, ZNF551, ZNF557, ZNF559, ZNF560, ZNF563, ZNF568, ZNF586, ZNF587, ZNF600, ZNF607, ZNF611, ZNF613, ZNF619, ZNF625, ZNF649, ZNF660, ZNF662, ZNF671, ZNF677, ZNF687, ZNF689, ZNF691, ZNF701, ZNF709, ZNF710, ZNF713, ZNF718, ZNF724, ZNF738, ZNF749, ZNF75A, ZNF764, ZNF778, ZNF785, ZNF791, ZNF792, ZNF813, ZNF831, ZNF839, ZNF845, ZNF850, ZNF875, ZNF92, ZNFX1, ZNRD2, ZNRF2, ZSCAN16, ZSCAN22, ZSCAN26, ZXDB
